Gene lists read by software from the paper's tables and supplementary files (Rummagene). Names were converted to human gene symbols, whatever the organism studied; row order is not kept.

Genes (360): HGS, SYT17, PSEN1, SPR, HMGA2, PGM2, TRIP13, CHD7, ALG9, FEZF2, DPYS, KLF4, ODAD2, LCAT, LGR6, ESX1, JUND, PTGES, FGF8, UBE2E1, RC3H1, NKX3-1, HSPA1B, BBS5, SYT7, TBC1D20, DMRTA2, NDUFC2, OR52A5, SIRT1, ZNRF4, STC2, SCN9A, SENP3, MVB12B, PSAP, KDF1, TMBIM6, CAPN2, PDE2A, STMP1, PDZD8, XYLB, BMP6, PDX1, RPS3, AKT1, SPATA31D4, FUT3, C2CD5, LILRA1, OR7E24, H3-3B, CALB1, RAB35, CACNA2D4, SLC33A1, NSA2, CDC27, CD300LG, DROSHA, LEP, AKAP4, PIK3CB, TRAF2, JUN, DNAH17, UNC13D, OR2T4, CATSPER3, UGT2A1, LAT, SLC9A1, TMC1, PNLIPRP1, NR2E1, AAAS, PHYHIP, CCKBR, FABP2, IL36R, CNR1, SFRP1, CCNO, DIXDC1, CD247, ADAM9, AGT, COL5A2, CDC42EP2, VNN2, ARIH2, ATP5MF, RAG2, NLRP10, SEC13, RPS9, SHARPIN, CD276, POM121, MAP3K20, CHTF8, VIP, KCNC1, TBXT, EFNA5, MAP4K2, FRZB, E4F1, RBM14, H4C4, GJC3, IRS2, CD2, DAAM1, EML1, VAMP2, CPB2, ASPH, GABRA5, PCDHGA9, IFNA17, CLSTN1, RGS2, BGN, BECN1, ZDHHC23, VEGFB, CBX8, PROK2, ESR2, OR2M5, CARMIL1, RALA, PRKAR1A, PDXP, PSMB4, PLAAT4, DSG2, TAF5, HSPA2, COA6, FJX1, IKZF1, RAB41, HBEGF, BAX, PTGS2, GPNMB, PKIA, RPS6KL1, MAPT, SOX30, LGALS9, SIPA1L1, CDKN1B, TRIOBP, CUL5, CCL1, RFC4, SNCG, HEXB, NDUFA7, RAD18, RFLNB, SV2C, SOS1, ALDH1A2, RPL17, SLC25A47, SCN7A, RPS16, GBA2, TBL1XR1, ZNF189, ZFHX3, NOAZFP, PRKCZ, CALCOCO1, PITX2, MOSPD1, GNG3, CRKL, DENND1A, ABL1, RAB8A, NCKAP5L, UCP2, NOS1AP, IGF2R, HSD17B8, HADHA, GPI, LYN, NDUFA5, LYG2, PTPRR, PADI4, RHAG, PTH, MAPK3, LMNA, COL3A1, GPD1, TBX5, ASH2L, MYF5, TMEM91, IRS1, APRT, DTNBP1, ITGA7, MRS2, TRIM36, MAPK1, SYNJ1, NKX2-8, MRPL1, CSF1R, RPL18A, TNS2, SLC30A6, TPTE2, UCN2, ECSCR, CRISPLD2, C4BPB, P2RY2, KISS1R, AVPR1A, SPTBN1, SLC37A4, CAMK4, ASIC1, CARHSP1, GRID2, SRI, PKD1, CDC16, FOXF2, MCUR1, DDIT4, LIN7C, CHMP2B, SORT1, OR2M7, XRCC3, ATP6V0E2, CARD14, GLI3, PSMB8, UGT1A7, RAB34, STARD3, ALPK1, APC2, TMPRSS11D, UCP3, IGLL5, SART3, ZNF675, SLC15A4, ELAPOR1, CSF2RB, ABCA5, IL36B, EOMES, HOXD10, GLS2, DEFB107B, NARS1, RORB, CDC26, MOV10, MAP3K5, SPPL3, PLA2G12A, TRPM5, TNC, MED1, CNTD1, DOC2A, TYK2, MPP7, IFT81, BAG4, S100A14, PEX12, ZC3H12C, FGA, PTF1A, PCM1, TNFSF12, IL10, SMARCC1, TSSK1B, GNAT2, ASAP1, LRRTM4, MTMR1, POFUT3, CUL4A, RDH10, SEMA4C, NEURL1, CAT, CENPA, AKAP6, NECTIN2, ACTG1, RCOR3, KPNA1, OR5B2, HLA-DRA, CCL8, GPHRA, TRIM37, CPS1, CHST11, DCN, MCF2, HES6, PAK4, PIK3CD, ADORA2B, VEGFD, ARHGAP32, PTPN22, ANAPC4, CTTN, TRPV4, PPM1F, ZNF322, AQP5, SPRED1, CNOT6, SFRP2, P2RX3, PTAFR, KCNAB3, CLDN14, MDFI, TIMP4, BID, IFNA2, ITGB1, ERN1, PLA2G4A, CERS3, STK26, RAB1A, TCAP, SERINC5, BICD1, AP1G1, DRD2, GRIN2A, TBC1D17, ATP5F1B, ATP2C1
Column: pone.0200003.s006.txt--Unnamed_450

Genes (368): DPYSL3, DOCK11, PROX1, NTRK1, PDSS2, PSMA1, OR2T12, HMGCR, ZP3, RRAGC, AKT1, NT5E, ACTG1, DNMT3A, IMPACT, MAP4K2, SPRY2, ZMYM3, CYP11B1, TP53BP1, ATP5F1A, LILRB1, SOST, NLRP3, WDR18, AGTR1, ANLN, ZNF138, CEBPA, CRY2, KMT2A, CCNYL1, LHX1, BEX3, SCAF8, KLRC2, ROCK1, PDE3B, CTTNBP2NL, MAOB, CCR5, SPINT1, CACNB3, PLXNB1, PAG1, PDF, TRIM56, LRRC47, XK, TCTN1, CCDC14, NEK10, SH3RF1, AXL, ATP5ME, RFTN1, CDK7, GABRR3, ETS1, COX7A2L, CCL8, MTERF1, EPS8L1, GEN1, SLC39A11, ABAT, MAN2A1, DEFB104B, HDAC4, APBA2, SLC30A3, KDELR1, TRIM27, COA6, PTPN6, PIK3R3, ADCYAP1, SPINK4, MMP14, KAT2A, RYK, BTBD8, OR51B6, SVIP, INHBB, CASP8, NKX6-1, DMD, RPS6KB1, BNIP3, ADRB2, PKMYT1, SRP9, PYDC1, RHOA, TP53BP2, HTR3C, ATP6V0D1, SSH1, MOGAT1, STXBP5, YWHAQ, ARPC1B, GSTZ1, EOMES, PLA2G5, BAK1, DSTYK, MTM1, TMIGD2, WNT3A, BMPR2, HPS6, ADAM15, MRPL24, GPR152, FOXC1, TFRC, PDGFRA, ARFGAP1, MSX2, SPPL2A, SGSM1, TBC1D24, MNAT1, RPL18, WNT2, NDFIP2, ROBO1, MAG, CAMK2A, PHACTR4, USP15, POLR3C, CACNA1A, GSX2, HCN2, ZFAND2B, COL4A2, RARRES2, PLB1, AP1S3, DVL1, PDIA3, OR8G1, SORBS1, CUL7, MVB12A, SNAP29, SOX1, PTGER1, NDUFA3, RPL37, NOS1AP, HTR2B, B3GNT7, SHCBP1L, SH3GLB1, ABLIM3, MAGEE1, RPL34, PTH, RPL6, POLQ, IFNAR1, CYB5A, TRPM2, SERINC1, DCLRE1B, KYNU, BTN2A2, WASF2, MOAP1, CDY1, GNB1, STK17A, SLC44A2, SKI, TAC1, SLC9A6, MSH6, NAA60, INPP5E, ORAI2, PTN, HYAL1, OR5B12, C15orf62, LIAS, ASCL1, ACOT6, EDEM2, H3C10, HDAC9, SBDS, CCNE2, HPGD, FGF10, GSN, ATP6V0A2, B2M, TMCO1, NEURL1, JAK2, VTA1, BOC, PBK, DRD1, PRAMEF19, GLI3, OFD1, GNA13, PLEKHA1, GPR62, POU3F2, INTS1, CDH19, SALL2, PGK2, TUSC3, TXNDC17, CFLAR, TSNAX, FRAT1, SLC16A1, SLC38A5, UMODL1, PLAGL2, HTR3D, SLF2, CCL2, NDUFA7, EZH2, PRRC2A, KAT7, CTRB2, DNPH1, E2F5, PCF11, RGN, ZNF830, RAPGEF3, CLEC4D, SNX2, VEGFB, STX10, TNFRSF10A, ELANE, OR3A2, BMPR1A, ROCK2, NTRK2, MSL3, LEF1, RNF24, PTPRC, RBMXL1, CCNY, DNAH8, STK26, NPTN, PLEKHG4, FBH1, EFNA5, PARP1, PCSK5, TSG101, ANXA1, PCLAF, SPRED2, MRPS31, OR4X2, B4GALT1, STX8, TUBB3, LEP, VPS4B, INS, BCLAF1, KRT3, MYO1B, OR14A2, LIN7A, SHH, ATP2B2, TRPV1, CCR4, TBC1D25, YWHAB, ADIPOQ, KCNA2, CYP26B1, MUL1, POLE2, TNFRSF4, LTK, GPHRA, OPRD1, SIDT2, HOXD12, CTTN, PKD1, CTPS1, VPS18, CALM3, BRINP2, TNS2, CLCN4, GPR183, BBS4, OR52B2, FUCA1, RELB, DISC1, DDRGK1, SYT17, KDM2A, DGKI, KCNJ8, MRPL18, KIF2A, IPO4, SOX18, LYL1, P2RY6, TSPY10, PDE3A, GPRC5A, NLGN2, MGAT2, MED21, HCLS1, BMP2, OAZ3, BCOR, IFNB1, PTPRO, PPP2R3A, RBBP4, NFE2L2, STOX1, TSPYL6, CAMK2B, MCFD2, TLR3, SMURF2, PCSK9, CHSY1, ZFPM2, CYP2F1, DEFA1B, DGKE, LRP8, ADNP, BMPR1B, TMED2, WNT4, TRIOBP, CLU, PTPRZ1, DLC1, NR4A3, JAML, H3-4, SLC25A5, DNAJC24, ARRB1, PCDHAC1
Column: pone.0200003.s006.txt--Unnamed_451

Genes (358): ETV1, STK39, PLCB4, TCTN1, P2RX7, RRN3, IFNA2, ETV4, PPP3CA, ZC3H12A, COL26A1, CAPRIN2, PAX8, LBP, CLIP1, CATSPER4, BIRC2, FADS2, GCN1, EME1, CABP1, RAB25, ARL6, APP, PCSK1, VPS50, IL3, SLC17A3, CDK5RAP3, HK1, RASSF7, PDE2A, SCN2A, PRKAA1, IRF4, GFRAL, HMGCR, SLC18A1, PAK3, CXCL10, ISG20, RAD21, PRKCQ, IFNW1, RNF166, RASD2, PCSK6, SMAD1, GGA1, MCOLN3, CA4, DAB2IP, CALR, UNC93B1, KATNB1, NCSTN, LGI3, E2F1, DAPL1, SCN7A, ADCY8, SLC25A12, EDN2, F7, SRSF12, KLK8, ABRAXAS1, CCT5, INPP5J, ARFGEF2, CRYAB, WNT4, IP6K2, CHN1, TAOK2, CST9L, GGPS1, ESRRG, SEMA4C, CASQ1, CLTC, ACOT4, KCNH8, IFT57, DRD4, CPEB1, GPSM2, DNAJA1, DLL3, SKA2, TMEM126B, OLFM2, SRPX2, KRTAP19-3, GALNT1, SSTR2, KCNK4, RAP1A, BAIAP2, TFG, S100A10, SPATA31A3, BCL2L11, SOX11, GPLD1, SLC6A17, PODN, RPL13A, PCDHGB7, STK11, CDKN2A, LLGL1, CDK2, CTSV, ST18, SELENON, FBXO45, FHOD1, PSMD4, SCAMP3, ALDH1A2, KCNK6, HCN1, KCTD10, CAV1, GEN1, EPB41L5, INHBA, QKI, HNF1B, PNP, MVK, SMAD4, EHD4, RBX1, EXOC4, TUBGCP3, GJC1, BHMT2, EDNRA, CARM1, TENT4B, FBLN5, KIFAP3, HLF, DENND5A, OR5H1, TRH, SMPD1, SELE, ITGAM, SERPINF1, SIAH1, TMEM237, SCRIB, ACTN2, DEFB106B, DUSP19, CDH2, DBNL, UBE4B, PGLYRP4, THOC6, NSD1, KIF22, CTNNB1, AGO1, FLNC, A2M, RDH14, SERPINB9, ATP1A3, TRPV4, MCM3, CCR3, AGO4, NTRK2, SPAG9, OR11H4, PNPT1, PLXNB1, PTGER4, MRPL48, CREB3L2, MAP3K9, KCNJ11, WNK4, PAG1, TDG, GPR152, CSTB, NCK1, NR2C2AP, CPS1, SOX3, PLCXD3, CENPF, MARK2, CREB3L3, PTCD3, ARSK, ERLEC1, APOBEC1, CHST1, ADAMTS4, ENTPD2, CATSPER3, MEIG1, CUBN, MYO1D, NOX1, PPHLN1, SLC22A16, FXN, HOXB1, AGFG1, CCL24, EP300, LMAN2, P2RX1, NEK1, DNAJB6, UGCG, CD5, MTO1, ALK, TH, PIGR, PTGS2, PSME2, BCL11B, SLX1B, RAPSN, SLC4A4, SP1, STXBP2, PRAMEF8, EXT2, CABLES1, COCH, LY86, VAMP5, MRPL36, CLCF1, SCARB1, PLA2G2D, GRK5, CDCA3, SMAD7, KCTD11, C1QTNF1, UBE3A, DBP, TBX1, ABAT, APOA5, OR5AN1, ARHGEF10, UBC, XCL1, RABGEF1, RHBG, PKD1, TMEM231, KDR, OR10G4, RPS27L, BLOC1S4, SLC8A1, GATA3, GABRA2, EPO, KCNJ12, INO80, PLAUR, RORA, ZFAT, GALNT11, EHD1, SEMA6D, MOS, WNT3A, SSTR4, APOC2, SOX4, OR51M1, KCNJ4, PTPN11, TM2D1, PML, SEC16A, HAT1, FASLG, B9D1, USP2, RBM15, NFATC3, NEFM, RBMS1, SMC1A, UBE2J1, UNC13D, SVIL, RSRC2, PLK1, KLK3, HILPDA, PGS1, FN1, LEPR, AGTR2, TCAP, FERMT1, CXCL9, CHRNB2, HFE, HES5, PSMD10, COL18A1, COL3A1, IL6R, RASGRP1, LRP4, ADAMTS2, ZYX, PLA2R1, CAMK2G, S100A13, STRA8, TRIM23, SLC44A3, PTP4A3, PIGV, SQSTM1, SCP2, PTK2B, DLL1, SDC2, MCTS1, IL10, PPARG, ADAM17, CHAT, NDUFA2, MCM10, ARAF, KIF15, SLC27A1, PDC, BPIFA2, CKB, CEBPG, RNF6, CDK1, SCGB1A1, WNT5A, TXNIP, KDM3A
Column: pone.0200003.s006.txt--Unnamed_452

Genes (360): HACD2, KCNQ1, DISC1, ATP6V1E2, HDDC3, MTMR2, SNAP91, ATP6V0A4, DGKA, MBD2, HAMP, GCFC2, BAMBI, CHRNA4, CCDC40, CALM3, OR51Q1, FBXO4, RAB14, NADK, TFDP1, WNT1, DARS2, GAS6, TRAPPC10, TSPY2, NOX1, UVRAG, KAT2B, TAC1, SMARCAL1, L3MBTL1, DUSP26, TMEM43, PDE10A, SFTPB, PPFIBP1, TMED2, HOXB4, CTCFL, ADA, CRH, GJD3, WT1, NDUFA13, LIME1, LTA, HIBCH, KRT2, EMX1, PSMA3, CCIN, WNT4, PTPN2, RNF17, FKBP1B, NOS3, TMEM132D, PGM3, PRPF8, ARHGEF7, PROX1, GCC2, TSPO, PGAP1, ADH5, FASN, MAK, ERBB2, MLNR, HEYL, PROM2, APOBEC3H, BBS2, CCR8, CD9, SERGEF, USP1, HES1, XRN2, VAMP2, LATS1, SAC3D1, KLF14, CLU, MEF2C, WASF3, EEF2K, TANK, OR1M1, OGN, NOX4, FAS, IGFBP4, LRRK2, OGT, GAN, PDE6G, ADGRB1, NCAN, TH, FZD3, MMD, ANP32B, DMTN, ATP2C1, CLSTN2, NEK1, PTGES2, ADGRE2, MTRF1, CYP7B1, RAG2, MOS, DOHH, HLA-DRB1, UIMC1, KCNU1, IER2, ARF4, ATP2A2, OR4D9, HIVEP1, CCL5, IRS4, DERL1, TCAF1, TGFB1, PPY, SNPH, PIGG, RPL7, RPGRIP1L, GCSH, IDO1, DNAAF10, TGFBR2, HAND2, SPAG11B, TNFRSF13C, CMA1, PDE9A, NEFH, CACNG2, SLC5A7, LHX1, AVPR1B, ROM1, ZFP36L2, CISD2, ARF1, SREBF2, GNAO1, WNT5A, RPS16, TGFB2, LIG1, AP3S1, PTBP2, SNF8, ALB, UBAC2, CRHR1, CRABP1, VPS35, DRD2, TLR7, PTAFR, CTSW, PNPT1, GALR2, CEP162, EIF2AK3, ATL3, KIF13A, PIWIL2, TET3, TSPAN8, VTA1, OR9G9, HYAL2, MRPL33, NABP2, PLPP1, KCNK13, IL36G, FFAR3, NFASC, MLH3, MNAT1, TNFRSF1A, MAPK8IP2, SIGIRR, TBC1D20, ABCB6, ZNF207, DHFR, AP1M1, SPTA1, DLX5, OR10C1, DEFB105B, ZNRF1, UBB, CD6, SACS, DNAH9, LIF, KCND1, CDK5, FOXO1, UBXN7, HMGCL, RPAIN, LUC7L, ALKBH5, FER, GSTM2, SCN1B, SLC25A42, POSTN, MTRR, CBX3, ADAM17, PDLIM1, KRTAP12-2, TCF21, DCTPP1, PLCXD3, MAPK12, GTF2H2, IL6R, PDZD7, SLC26A2, SREBF1, CENPM, PTGS2, PSMB11, ELOVL1, ANXA3, P2RX3, DERL2, CACUL1, TAF7, SPTBN1, CLASP1, PLD3, VLDLR, PBK, HSP90AA1, RPS6KA4, H4C15, TFPI, EXT1, NUP85, GLE1, URI1, ASIC2, HNRNPR, EPB41L4B, MED1, STAT3, NPY1R, BCL11A, IL33, USP5, SEMG1, STING1, TP53, DUSP3, BAP1, EGFL7, RPS5, CNGA1, LEP, VPS72, CASP8, SP110, ST8SIA1, ATF7IP, OR11H6, GPHRA, CDKN1C, TFPT, WIPF1, UHMK1, HEPH, DNASE2B, CYP4F11, TXNDC12, H2BC12L, RIGI, AQP10, RPL39, CTCF, GDF7, CD63, CCN2, NKAIN4, DDX39B, KIF4A, CLIC4, NOTO, NEK11, SHC1, TADA3, VGLL2, PLA2G1B, SYCP2, NDUFB11, SAMHD1, DEFB112, PACSIN1, CCN1, CMKLR1, ADCY8, GNRH1, BCAS2, DAG1, SCARB1, CCL8, ELF3, STK4, PSMA7, CD44, SLC39A5, ODF2, OLFM4, PAX6, NEDD4, PSMD11, PDZD11, NR1H2, RPL28, HDAC2, DNAJA3, GC, CPAP, OVOL2, KCNAB1, KDR, HMGCR, PF4, IKBKG, SCRN1, STK36, ATP2B2, NPHP3, MKNK1, MAP3K10, CTHRC1, ELOVL5, MATK, ERN1, PPBP, RPS25, NAPA, ARHGAP39, NFYC, ALDH1A2
Column: pone.0200003.s006.txt--Unnamed_453

Genes (364): CDK8, POLR2G, NSD2, DBX1, CFTR, ANKZF1, TBX3, RBFOX2, CPLX1, TCTN1, GRM1, IFITM3, RAB3GAP1, FXYD4, LZTS2, C5, H2AB3, TICRR, MAST1, CASP10, ISL1, CREB1, H4C1, HSD17B12, E2F4, UNC119, IL25, GATAD2A, VAX2, SNAI1, RPL22, CENPT, NUFIP1, MAP3K4, HEPACAM2, DUSP1, PRPF18, XPO1, SCOC, SIRT1, IFNL1, GFRA3, CPB2, CD300C, FASN, RBIS, PTK6, SF3A2, HLA-B, CARD8, SLC36A3, VEGFA, IFNA21, MGARP, ANOS1, SCAF11, PRKCD, GUCY1A2, OR10V1, AUP1, CD59, GIMAP8, MMP9, CALR, KIF4B, STXBP5L, SLC39A4, RAP1GAP2, NDUFA3, IRX2, SARDH, CCL16, LMX1A, SCARF1, CD207, SMAD3, SRRT, TTR, ATP6V0D2, COPS5, CNGA4, IBSP, BBS4, UROD, KLHL21, SCIMP, ANO7, SOX9, NCKAP1L, GNAO1, RAD17, SRC, KCNA4, SF1, NUP205, ITGAV, TCF12, SCARA5, CLCN5, SEH1L, WNT8A, MAN2A2, HLA-E, LAMC3, LRP4, ASH1L, OTX2, TFAP2A, TREML2, NDST2, ONECUT1, ZNF735, SCNN1G, CCK, APOA1, OR51I1, RERE, TBC1D10C, SERPINC1, DNAJC15, HADHA, F9, AGO4, RET, JAK2, MAP1LC3C, ANK2, OAZ3, KIF1B, BNIP3, CD109, KCNMA1, GPER1, NOTCH3, TACR1, CSPG4, CCR7, RHOD, AGER, CCSAP, NUP153, G6PD, ZDHHC13, ACR, PIH1D1, TRPM7, KISS1R, IFI30, CTSF, CCL2, FGD3, PCGF6, HMGB1, NR3C1, RPL6, SHC1, DSTYK, PARP10, CD96, STAG1, RPF1, KIF3B, PRKD2, AMY1B, SMURF2, TRA2A, TNP1, CALCA, SNX6, CYP4V2, RASGRF2, FIGN, ZNF117, UQCRB, SNAPIN, CD40, STUB1, RPS6KB1, CDH1, POLR3F, HS1BP3, BMPR2, HTR1A, SMC4, BGLAP, BMPR1A, HSPB8, CXCL14, CCL13, HMGB2, GGT1, MARK2, MICALL1, CYP1A2, AP1S1, THEM4, EXOSC8, NDST1, ZC3H12A, PJA1, FGFR1, RALB, ATP5PF, CPB1, ACSL4, CHMP2B, NR0B1, ADIPOQ, HOOK2, ANO6, S100B, SUPT5H, MSGN1, ARFGEF3, ENO3, GNG12, DKK1, OPTN, EDEM3, CASP1, UCN, TANK, TRDN, ADAMTS14, SMARCB1, AIFM1, MEF2A, PDCD5, COX10, TNFRSF25, P3H2, HAX1, AKAP9, FER, GPR68, WNT2B, PAQR6, TNFRSF11B, NRP1, FRMPD4, ITIH1, BABAM2, CCL14, HK3, NFKBIA, ANXA1, CALM2, SMO, PLET1, BRAT1, FRMD6, SMAD7, PTGER4, CST2, PPFIA4, GATA2, BAG6, SYNPR, RIOK1, SPP1, TNF, EIF3C, NOCT, RANBP2, PACSIN2, ALG1L2, PLA2G3, CDK10, DNAJC17, CDH11, GALE, SEPSECS, EPHA4, PLCE1, OR6Q1, ELP1, DLC1, NPFF, ISLR2, SNX16, MAP3K10, CNOT2, SNCA, PICK1, MT2A, H2AC19, LTK, PPARD, ZP3, NPPA, CLIC3, PPM1B, BARD1, AGPAT1, RIDA, KCNH5, IL1B, DPY30, CHRNA10, EIF5A, PIN1, ORC4, OR2J3, HSPA9, SYNCRIP, TRIM11, HPGD, NLRP14, FMN2, NRG1, MAD2L2, H4C8, HERC2, CD209, ADRA2A, ATP11C, MBD2, CYSLTR2, SLC26A5, RARRES2, TACR2, OR1L1, F2R, MSTN, RGN, DMP1, BLM, RB1, PLOD1, BIRC6, CCL8, DNM2, MED23, ANKRD2, GPI, MTTP, DCAF11, FOXA2, PARD6G, ESRRB, OSBPL1A, IL13, PTPN5, PDIA4, SUMO1, FABP9, NKX2-5, TLK2, STXBP1, APLNR, SORL1, PSENEN, BMP7, NCR3LG1, ATP6V1C1, ADRA2B, OXTR, OR4C5, MAN1A1, DNASE2B, DNM1L, ATG7, ITGB1BP1, PKHD1
Column: pone.0200003.s006.txt--Unnamed_454

Genes (362): GRIA3, PTPN1, PRAMEF4, XIAP, AKAP7, USP36, AKT2, ADGRG1, CHRM4, HACD1, IL17A, GJA1, KCNH2, MAP3K7, BBS2, LCK, SNRPA, PAM, PTH1R, SLC8A2, BCR, BIRC6, ZDHHC17, FOXF1, PEX2, ABCB5, NRG1, RASGRF2, PLK2, SEC22B, DDX28, SULF2, CRNKL1, CDC25C, PSME4, NOS3, FKBP8, CENPL, TFB2M, SMAD7, TRPM5, ZNF253, H2AX, DNAJB6, PYDC1, PADI2, MAPK8IP1, OAZ1, GNG8, CSNK2A2, CCT4, OBSCN, CCND1, KCNH4, NOC3L, DKC1, PTGES2, ZC3H12A, RPL31, GPX1, GNG3, CLCN3, PPAT, LLGL1, GGT7, UGT1A7, RUVBL2, NLRC5, MIP, NLE1, OR6X1, IGFBP2, CDK17, RAD1, MMD2, KCNH5, SUMO1, GSTP1, CASP8, TNFAIP3, PSMB6, SGPL1, MBL2, STX1B, ZNF703, LIFR, FZD4, USH1G, INTS3, SYCE3, PARP9, ADAMTSL4, SYNPR, ARHGAP11A, ITPKC, C1QTNF1, SFR1, FLOT1, RPA2, FLT1, HOPX, TTC21A, SULF1, MAPK3, CALCOCO2, FNTB, FOXC2, PLCD1, RPGRIP1, CHRNA4, ATP1A4, RGS14, CCDC66, RLF, PCGF2, SRSF12, F2RL2, CCL16, RBPMS, NEK8, DISC1, EDN3, STXBP1, SS18, FADS6, IL6, AMD1, GNAI3, KIF23, EBP, IL21, EVI5, FGFR4, KLHL34, SNAI1, USP51, ANO5, KCNQ1, KIF16B, ATG5, SRI, SNX18, WNT3, STIM1, RAF1, SEMA4C, DOK2, FFAR4, CCL15, CFL1, CTNNBIP1, NFKBID, CEP290, APAF1, ITCH, VPS41, GLI2, HMGB1, ELL2, SEC24A, KCNH8, EFNA1, GRPEL1, CPB2, IRF4, MLX, SLC9A3, TAB2, SCIN, CREBRF, NF2, TTBK2, ANAPC16, KRT19, SDC2, SLIT2, PKD2, MYH7, FARP1, IL12RB1, IFNG, PTDSS2, PAK1, DDIT3, CHD7, SLC39A7, ADAMTS4, PDCD4, POU2F2, TRIM13, ABCA2, LIMD1, IFI27, NEDD8, PICK1, UBE3A, DDB2, LRRC8E, KIF18A, ABL1, SLC24A5, ASCC3, SLCO1B3, CDC14B, SLC9A7, IDUA, NOP58, AJUBA, ANXA1, DEFB118, CALM3, IQGAP1, CDKN1B, TKFC, DENND3, PLEK, SLC36A2, SLC11A1, UBA6, ANAPC4, SDCBP, MMP15, BFSP1, USP9Y, GBP2, PPP2R5E, SOD1, TGFB1, ICOS, DVL1, ASF1B, TTR, NR1H4, DLX2, IL1B, ELP1, BBS4, STX11, MRPL39, MAN2A1, AP2S1, MED17, PRKAR1B, GNAQ, UBE2L3, GLI1, TREM2, KLHL24, MYO5A, BDKRB2, OR10D3, RPL13A, CEND1, AOC2, COA7, ATP6V1C2, ALKBH5, WNT5A, GAS2L2, CALCA, PNCK, CREG1, ACSL4, RAP1A, KRTAP7-1, PGLYRP3, LRRC47, PCDH15, CDH4, ISLR, TANC1, GRIN3A, CYB5R3, AIMP1, UBA52, RPS4Y1, EHD4, RELA, NOTCH4, SEMA6A, SCRN2, PPP1R1B, NR0B1, NUDT4, MEF2D, ATP5MC2, ADPRH, ZBED6, ADAMTS8, ATP6V1E1, TP53, DERL1, IL15, PNMA3, GRIN2C, ERAL1, MKNK2, DUSP9, AGAP3, DOCK4, MTMR7, G3BP2, SPDYA, ALDH1A2, ARF3, NFE2L2, PARP16, CDK6, SLC6A3, STMN1, KDF1, ITGAL, ATP6V1B2, KLF11, ATP6V1H, CNR1, ACD, BBS5, ATP1A1, SLC17A7, PDIA2, DDX25, MTHFR, SLC16A11, C2CD5, HADH, MTG1, MAP10, KIFAP3, SHPK, SEMA5A, TNFRSF10B, SUFU, CD34, PTPN6, APOB, HSPA4, SFXN1, RPL18, LONP1, GLRA2, CAPN2, AICDA, PRELID3A, MRPL27, OR51I2, AKT1, MUC20, RCN3, GMNN, GDNF, DSCC1, CNOT1, OR4K14, PRR5L, PTGES, POM121, CD8A, TUB, TOPORS, SH2B1, BAX
Column: pone.0200003.s006.txt--Unnamed_455

Genes (360): HSP90AA1, SLC1A4, NTS, CCL4, BBS1, P2RY2, KCNS2, TMED10, ARC, GPR183, HAP1, SCG5, SLC12A3, OOEP, PTCH1, DPYSL2, PLK2, GATAD2A, PLG, C4BPA, OBSL1, VPS37C, FGD2, SOX8, DDOST, CALB1, LUZP1, CACNB2, CDK5, RNF185, UQCC2, UGT2B10, CAMSAP2, OVOL2, BCAN, OR7D2, RAB31, BLOC1S6, TMEM9, SLC25A17, ASH1L, CALR, TENT4B, ARG1, NKD1, SLC12A7, RIPK2, OR7A5, RAP2A, NEDD4L, SREBF1, TNFSF9, TBCA, STC1, SPACA4, OR6M1, PRKCQ, CALCOCO2, KCNE2, ADRA2C, SLC11A1, MMD, CERK, PIDD1, MAVS, KLK4, CASP1, CHGA, FOXK1, CCN2, SFRP1, CALHM5, SDC4, SYNGR1, WSB1, DPH6, BET1L, USH2A, TUBB1, CD36, FERD3L, LRSAM1, AKT3, SH3BP5L, RASA2, TMEM175, PLPP3, PDE6D, DUOX1, KCTD8, CAMK1, FIGNL2, SMARCC1, ECHS1, CACTIN, DNAH1, UBE2I, CASQ2, DNM1L, ATP1A1, RAD17, PSMA6, LACRT, TENM1, TRPC4AP, PTPN3, ESR2, DUSP9, CNTF, DMPK, CCKAR, DHFR2, GFAP, BIRC7, ITGB4, GNG8, APH1A, ATM, JADE1, DDX27, SLC6A1, ACD, BAD, PCDH11X, FOSL1, PDGFRB, CES1, ATP8B4, MED26, SCN5A, CDK2, SLC35B2, SLC6A15, SPATA22, DUSP26, GPLD1, CDK8, DECR1, TMEM59, ANP32B, LAMB1, PGLYRP4, RBMXL1, GPER1, MMP20, PPP2R5B, KCNG4, FAF1, SOCS1, ATP6V1G2, CHRNA9, PTH2R, MPLKIP, CD40LG, TCP11L1, TBC1D32, SLC27A1, PTPN22, EPB41L3, WDR4, PLCB1, P2RY1, WEE2, SLC7A11, CCL14, EP300, IFNA7, GAD2, CHMP3, RAB10, CCL2, GRIN2D, NBEAL2, USP6NL, SNX25, MTBP, ATF2, CDX2, ENG, WNT11, KYAT3, SYT2, PTK2B, NTF3, IFT56, SERPINB7, VN1R2, DGKG, KPTN, SLC39A10, NFKBIB, KISS1R, TMBIM6, KLB, SEMA3C, GGA1, KCNK1, NSF, TLR9, ID4, RAET1E, CRYBA1, ST6GAL1, XPR1, OR2J2, SREBF2, NIPBL, EFNA2, STXBP2, PSMB5, GPSM1, FGFR2, MYOM1, DLD, SEPSECS, CYP17A1, ANXA5, SNAP23, ULK1, THOC1, SLC25A31, TNFRSF18, THBS4, EEF2K, TLX3, H4C8, TAF6L, SYT4, TRAK2, NT5DC2, GAMT, TULP1, AHCYL1, AUH, IPO4, PAK2, GEM, ST6GALNAC3, DCAF6, GUCY2D, ARF6, DUSP21, BCAT1, IRF6, ERBB4, CNTN1, RARB, IFT46, IL6, TBC1D10B, ZFP69B, MYD88, AARS1, CNEP1R1, ALDH3B2, RB1, NR1H2, FRS3, SETD1B, P3H1, RIPK4, C1QBP, HTR2B, NLK, NR0B1, HMGA2, BBS4, GABARAP, PCSK1N, NECTIN4, ABCA1, NPTX1, SEC22A, RNASE7, CUL3, OR52D1, AUP1, RAC2, SPNS2, GADD45GIP1, KCNC2, SLCO1B3, ALKBH3, RCVRN, SMO, CDHR2, PRKACA, OR2M7, CNTD1, ZMIZ2, PROK2, INSL3, THAP1, SERPINA6, POLD3, GNB5, PPP3CA, EIF2AK2, PNP, PSMC2, GPX1, TIPARP, FITM1, WDR82, TARS3, APOH, ESRRB, SLPI, ATP6AP1, ATP9B, ZFTRAF1, WNT5B, ROR2, MYF5, ADCY8, ZNF211, RASGEF1A, CYRIB, HNRNPA2B1, APLF, S100A13, ADCYAP1, WLS, CLASP2, TCFL5, CCP110, CLEC3A, QPRT, HPS4, F2RL1, NTRK2, TMEM119, PRKAG2, CDKN1A, WASL, TNNI3, CAPN1, NDUFA9, ADIPOR2, CANX, RPS14, SLC1A2, BMPER, MAP1B, PARP1, PDE1B, SLAMF1, FTHL17, GLRA3, TP63, EIF4EBP2, HSPH1, FOXO3, ELOVL4, DEFA3, RACK1, USP47, UTP25, SALL4, VPS4A
Column: pone.0200003.s006.txt--Unnamed_456

Genes (352): GDI1, KIF18A, KIF2A, HDAC6, CPN1, ELL3, GJA4, KANK1, KCNK3, PSME4, GATA3, PROK2, TEX10, TONSL, ITIH4, LEP, RAB6C, PTPRO, TNK2, EXOC8, SLC17A8, ASCL1, AKT1, CEBPD, PGAM4, SEMA4C, CALR, TMEM204, ANAPC2, OR10G4, TNS1, TMBIM6, TOMM40, PSMC1, PDPK1, SLC17A5, TOMM70, C2CD5, LCP2, GTF2E2, AHCY, CLCN3, ZDHHC3, XRCC2, SEC24D, KIF23, ALDH7A1, CD14, ARID4A, TAF7, SPTB, CCDC86, IRAK4, GPC6, IL26, ANGPT4, GAD1, LRP8, SPIRE2, OR9G1, CD209, KCNK2, ESRRB, TENM2, TUBGCP6, CD8A, EXOC3, ZDHHC4, GRIK5, SLC4A10, INSR, OR52H1, APOBEC3A, CCL7, ITGB1BP1, FLCN, ABHD3, F5, ATXN7, CHL1, SLC38A9, VTI1B, UTS2R, SLC35C1, VIL1, CCDC39, WDR35, FECH, CDC42, ZW10, PAX6, MTMR2, OR52E6, PHKB, ETS1, LTA, SNCA, LFNG, PGLS, PRKD2, WBP2, PPP2R1A, ITGA6, CCL24, PPIF, RPL9, TAS2R1, EEF1D, FOXF2, TNFSF13, CCND2, STEAP1, PLD6, PRAMEF15, CFAP20, MTG1, IQGAP3, FRZB, HLA-DQB1, CACNB4, RPS19, HES1, BMP4, SRI, BRPF3, RHOA, VAPA, KCNA2, HPDL, TBC1D10A, TNFRSF14, RELN, FMR1, SFRP2, CHPT1, KDM2B, SETDB2, EXTL2, CDH5, SSTR3, SLCO4C1, C8orf44-SGK3, HJV, FERMT2, SLC2A8, TBCK, ACTN4, GOLGB1, OR51B6, HAND2, CDK5R1, RPS15A, CDKN2B, PIDD1, COG6, SEC16A, CCL18, TARS3, PIGB, EDN3, MYBL1, LRRC4B, MAPRE3, RNF111, SART3, ASTL, GOPC, CHCHD10, CRAT, SPPL2A, TCIM, NTRK1, PLA2G4D, IL17A, TNFSF18, TFAP4, MERTK, FZD3, MRPL41, EDNRB, IGF2R, OR12D2, CD1D, OTC, TAOK2, CHODL, NR2E3, DDX3X, PTPRU, APAF1, NLN, SESN2, ANKRD11, MTO1, PSMD11, RILP, STARD9, SALL1, PKLR, SPC25, IL12B, SPACA1, GLMP, CAV3, ETV6, PTCH1, RBMX2, NMT1, C3, PSMA1, BDNF, OPTN, RFX6, DAPK2, BMP2, CFI, GPT2, DBNL, CDKN1B, KCNA1, HGS, PER1, SHROOM2, TNFAIP6, COL4A3, ATP6V1B1, TGFB3, FAM111A, SCX, APBB1, LUC7L, VPS54, SF3B5, FGFRL1, PRKCQ, ACTN3, SNAI2, PTGS1, CD40, ODAD2, ANGPT1, NEDD9, PHKA2, PRLR, MAP3K4, NTRK2, PEMT, PACSIN1, RPS27A, EED, EPS8, RAB44, GPX1, ZFTRAF1, XPA, DAZ1, ZNF418, DPYSL2, THAP11, TRPV1, LATS1, CLTRN, MYOD1, PRKN, TAF1L, PDLIM5, KCNK18, RHCE, GUCY1A1, TLR1, KCNE5, DUSP9, FBXL12, BTBD9, RIMBP2, CER1, PRMT8, TAPT1, REST, ATP6V1C1, TGFB2, RABEP2, DYNLL2, PTPN14, CD24, AKAP5, FFAR1, CCR10, SRF, RABGAP1, CCND3, CCR7, USP32, GALNT10, NKX2-5, ATP6V0A4, NFIL3, SLC30A2, ENPP1, FAT1, IL23A, UNC5A, CHRNG, CCL20, MLYCD, CD80, LYPLA1, RPL35, TERF1, L1CAM, WNT3A, GPD1L, BIRC7, COL14A1, RORA, MYH6, MED27, CLEC4D, PRRX1, STC2, NOG, PRKCD, CHP2, FGF23, MMP13, SMC5, CXCL13, ATAT1, DUSP21, UIMC1, CLN8, PDGFB, EPHA8, UBE2B, CFAP46, ALOX12, CEP43, P2RX2, SUPT5H, DGKI, RPS25, RAE1, CCL26, SHC1, DHX29, GLO1, SOX2, MRPL53, ATG14, RGCC, SYT4, RASGRP1
Column: pone.0200003.s006.txt--Unnamed_457

Genes (356): IGF2, FRY, RAB25, PMP2, LRRC4B, RPS12, IL10RA, MED24, ERCC3, LMOD2, RAMP3, CORO1A, GDI1, FURIN, SCX, PSKH1, UHRF1, BEX3, RAB8B, RGS20, LY96, SLC24A5, PLEKHF1, LPAR6, BLOC1S6, TRPM6, PDLIM2, FGFR2, MAML2, PDSS2, IL1RAPL1, CYP27B1, SETX, GJB1, CDH8, PSMA4, NR0B1, PAPSS2, MPO, GPR75, NLGN2, RASSF9, SLCO6A1, ATOX1, SASH1, GATA3, CASP9, LUM, SERPINA1, PNKP, CCR2, EGF, NHERF2, SLC37A4, CNGB1, ST8SIA2, RPL5, PML, PSMB5, MAPK10, IST1, CACYBP, OR4N5, MCM5, BYSL, PFKFB2, RCC1, SRP72, ACVR2B, SGPL1, PLOD3, FOXI3, OR8G1, FERMT2, KLHL27, SLC25A51, SOX5, FABP2, OSBPL7, B9D2, PRKCE, PTGER4, CPT1A, BRAF, HNF4A, ADH7, BCL2L1, LMO4, IL6, SAFB, PGRMC1, GPAT2, TNFRSF13B, TEX12, ZNF354A, TUBGCP3, ATP6V1C1, OR10J4, SLC6A4, NDUFB7, FOS, SFRP2, CYP4F8, SLC25A6, FOXE1, COL25A1, H2BC3, GRIN2C, TXNDC8, ACVR1, GALR2, GDF7, MBD4, CTNS, TRIM69, DENND3, SDC4, GNS, MLKL, TRNT1, ZSCAN9, GNAQ, CSNK2A1, CCDC39, HAX1, HBA1, ASIP, ERBB4, ARFGEF1, ACTR3, CSN2, IL1A, AMBRA1, PLK3, MTHFD2L, NTSR1, CAPS, PSMB10, ARL13B, WIF1, DCPH1, TXNDC2, RPH3AL, HAS1, EIF4EBP1, RAC2, MDH1, BACC1, LRFN2, AXL, PLXNB1, GABRB3, PTK6, PTEN, SOX9, C3, PPP2R2A, FLOT1, PRDM5, RASA2, IL3RA, BCL6, HCK, GRM4, CAPN3, MNX1, SYNGR4, PRKCB, OPA1, TWIST1, PENK, MMP15, KCNH2, MMP14, SCYL2, CCT3, TRPM5, BAK1, MDM2, GABRE, CACNG5, MAF1, OR10G7, EGR2, FFAR2, MTMR3, C1D, RHBDL3, TNFSF10, CEBPE, LEP, DNAH8, RAB23, AKR1B10, SIRT1, ECPAS, GAS6, PGR, CCL17, UBA6, CTSO, FYB1, SCAMP5, ATP6V0B, MC1R, AHI1, BLOC1S3, BIRC5, HECTD4, TRIM39, FAM9B, EPO, PLA2G2F, FYN, OSR1, KIF27, CPLX2, BID, ENPP1, MAPK8IP1, IL1B, TGFB1, ELOVL7, PRKN, JDP2, CASP8, MRPL28, SLC25A27, TRIM40, SNAP25, CSRP3, FZD7, RARA, RHBDF1, TRAT1, IL32, TRPV5, HSPA1A, SQSTM1, RGL3, TNFAIP2, DNAJB6, DYDC2, WRN, EOMES, NIPBL, CD74, FGF8, NMNAT2, SKIL, ZNF200, ADRA2A, ITGB2, BRK1, CCL21, GZF1, KIFC3, CHST9, GAK, IL4, KRAS, PPY, ADCYAP1, MAD2L2, KCNE2, CALM1, CDC6, GUCY1A1, RAN, MDGA2, PSMD14, LHX3, RIPOR2, AKAP6, CAV2, CELA3B, HPS5, SLC22A1, PIM2, ZC3H12A, ATP6V1H, GPLD1, TIMM17A, PAWR, ATP6V0D1, EPHA4, IFNE, TNFAIP3, CHD9, WNT1, FHOD3, CFAP54, PYCARD, KCNJ8, ATP6V0E1, HLA-DRB3, ASTN1, ACTN2, MAPK14, BABAM2, EVI5, FDXR, MBP, SYCP3, NEO1, AEBP2, PBLD, CSF1R, NAT10, WNT11, TPR, RPS21, FOXC1, AKNA, AXIN1, AKT1, PEX7, OR52N4, CHRNB2, SKIC8, WNT3, CPLANE2, AJUBA, ANTXR2, MED7, ANAPC16, KDM5D, NANP, MMP20, RNF114, EZR, RXRB, CREM, FAIM2, DYNLL2, NCF2, SLC18A2, MDFIC, MIF, NOL3, SRSF7, SHC3, MACF1, BCAR1, ADARB1, PPP1R9A, GSK3B, PFKM, WDR43, STX6, TAF4B, SLC31A1, THRA, MAP3K20, ITGB8, PLA2G10
Column: pone.0200003.s006.txt--Unnamed_458

Genes (351): CDCA8, MAGI3, KCNA5, BUB1B, JAGN1, KIDINS220, LRRK2, CDC42BPB, MEIS1, GHR, IL36RN, PRP4K, PHB2, ELK3, UBE2V2, HYLS1, ALDH1A3, EPHB1, ATG7, BRCA1, DLG1, PRPF3, SERPINE2, ITIH4, PTK2B, AZGP1, AP2B1, CDC42EP3, TCTN2, FEZ1, RAPGEF3, KIF14, EDA2R, IGFBP1, JAK2, FZD5, KCNJ12, SUN1, ZPR1, CHST12, SLC26A6, BIRC7, BAK1, HDAC5, MTREX, PKHD1, TRIM32, GCDH, NR3C2, ATG4A, MADD, OR8B3, SLC9A4, OR1L6, CC2D2A, ARL6, HEY1, RALA, NOL6, LXN, MYCBP, HDC, KDM1A, SLC30A6, PCBP2, TNF, GLI3, TEK, ATP5F1B, CASP8, CANX, ATP6V1G1, SRF, USP17L8, OR1F1, CBX8, PRKCG, HUWE1, NPRL3, MAPRE3, DLGAP5, PDSS1, RAB1A, VPS26B, NNAT, IL23A, SLC25A27, RAB4A, ZAP70, CD47, CD4, CALM1, TWF2, ASPM, EPAS1, ARHGAP29, NLRP12, PHF21A, APOA1, CIB1, KCNK10, NRXN1, STK35, RAB7A, GALP, CEACAM1, IKZF2, ADAMTS3, GTF2F1, SLAIN2, KCNJ11, AKT1, NKX2-1, CHAC1, TUBG1, ARPC5, HMGB1, FKBP6, TAAR8, ANGEL1, LMX1B, STXBP3, ADA, FGF5, LRG1, NLRC4, SMAD4, PAX8, NR4A3, P2RX1, RRAGC, DDX55, MEF2C, EDEM2, BMX, RIPK1, PNPT1, ABTB1, OR9G9, WNT3A, PTPRJ, SLC25A6, PRKDC, AFF2, AKT1S1, ATP1A3, KLHL22, RNASE2, LCK, CCDC13, LRRTM1, TTK, GDAP1, MT3, ONECUT1, RCAN1, CTNNB1, CRACR2A, MYCBPAP, TPPP, AP3D1, PRDX5, ANG, APP, ABCA12, NPM1, DCP1B, CST2, CHMP2A, STAT1, NKX3-1, ALDH4A1, DVL1, SOX9, ALK, ISL1, RAPGEF4, COL1A1, TNIP1, RASAL2, MBP, CCL5, BRD7, P4HA1, CD63, PANK2, HAP1, STT3A, PLA2G4B, SLC16A1, SPINK13, ID2, TBX5, HHEX, NOS2, CDK2, UBR2, SIRT1, ANO6, CLDN16, GAR1, NTRK3, LLGL2, NDUFA9, IL1B, PAK3, RPL7, PKD2, CER1, OPRM1, BCL2L11, BDKRB1, SLC11A1, CLDN5, RAB3A, H4C5, RNF135, CADM1, ATP6V1G3, NEK2, FOXP3, RYBP, GH1, ELF1, TAF5, CTSH, ECE1, TGFB1, FLT3LG, APOA5, WDR46, FAP, DUSP1, NOCT, DCTD, CPLX3, OR52N5, EPHA3, OXSR1, CD3G, OTX1, SP100, VTCN1, ACADVL, AARS1, PLAC8, EIF2A, C5, CACNA1A, BCAP31, EDN1, EVI5L, WDR19, MRPS9, DRD1, VAV3, VPS4A, AURKC, AAK1, SPON2, UCHL5, NCOA2, CARM1, FLNB, CMA1, ADSS1, SDC1, PACRG, IL13, NUP155, NIPAL3, TLR4, CHST3, ACADSB, HLA-E, PRKAB2, PPP4R1, MCAM, NFATC2, OR8U9, GALNT5, NR1D1, DUOX2, FRS2, IQSEC2, KNCN, MDC1, CRY2, PRKAR1A, HOXA11, CCL7, CASP9, PLK5, AQP9, PSMD13, CASC3, NME6, TRAF3, SRY, FGF8, SHISA7, SPTB, ERO1A, NOD1, TRAPPC2, POU3F3, TP73, SETSIP, NUP88, CHMP4A, MAPK11, PYDC1, SPATA21, MRPS10, MYLK, FUCA1, VCP, USP17L2, HLA-DRB1, ABRAXAS1, COG2, CWH43, PTGER3, PRICKLE1, YWHAB, IP6K1, CCNA2, MYO1B, CPT1B, PRKN, BAG4, HSPA5, NEGR1, CDKN2A, GGPS1, SMO, SPINK5, TSC1, CRHR1, STAT3, ATF3, HNRNPH1, CHADL, GRIN3B, SYNPO, CYLD, TRIM24, TP63, SYT5, NR2C2, NDUFAF1
Column: pone.0200003.s006.txt--Unnamed_459

Genes (354): LRP1, SIN3A, FEZF1, CDC25C, SLC12A5, BLOC1S6, IL6, RAB2B, ARHGAP4, POC1B, DAXX, JUN, PIGO, CHTOP, CYP4Z1, CRYBA1, SRF, LYST, LMNTD1, SLC25A18, NAA20, TXN, LRRC59, MASP1, TUBB8, RUNDC1, SORBS3, ADIPOR2, SIAH1, PPWD1, LAMP1, ATP1A1, ESX1, RASSF2, STRN, PVALB, VLDLR, STK31, ITGA1, COL1A2, RPS4Y2, ACVR2A, CAPN6, GFI1, CALD1, OCSTAMP, TAS2R8, UHRF1, TCIM, ZC3H12A, KDM2B, NEFH, NTRK3, ID1, RGCC, HOXD13, KCNJ3, MLXIPL, ZNF805, ZNF304, TECPR1, ZP3, USP11, DLG2, NKX2-8, RUNX2, EFNB2, TIAM1, TRIM37, SACK1D, BAG6, USP51, ASPSCR1, TBL1X, GLRA1, GHRHR, STXBP4, ELMOD1, F2R, PYCR1, NREP, TRIM21, SASH1, SEMA3G, SHPK, NCF1, LHX9, KCNJ11, AHI1, ADGRE1, ITGB1, CX3CR1, EIF2B1, C1QTNF1, FABP5, DAB2IP, CARD11, RNASE2, LDLR, MACROD2, LOXL2, CERS3, AKR1C2, RXRA, IFNE, TAX1BP3, DRD1, MAPK1, GAB1, YOD1, DMBT1, STK11, POR, ARRB1, ADGRB1, FEV, DAP, HJV, RRAGD, GDNF, SPC24, FOLR1, CLIP1, TUBGCP4, GMCL1, MOGS, ATP1A2, GK5, NKX3-1, DUSP16, ARFGAP2, CXCL11, SPHK1, LGI3, ITGB3, TXNIP, PFKFB1, OR4C12, MAPK9, SIGLEC16, GUCY2F, SEC14L1, SLC9A9, CD34, SMARCC1, ABRAXAS2, UNC13B, TRADD, GABARAPL1, PRKCA, TBC1D8B, CD48, IL23R, OST4, PTPN4, GDF1, AHR, SLC6A18, IKBKB, LZTS1, LY96, TRIM13, MRPL12, DDX11, TOMM7, NDRG4, PCYT1B, S1PR3, PRKCD, CTNNBIP1, DEFA5, ZNF280B, TLN2, CYB5R1, DSG2, OR52B4, TENT5A, TRIM38, TNFRSF11B, MACROH2A1, NOC3L, TULP3, PRAF2, BGN, GJD3, BBS4, MELK, NEK7, PKN1, SHC3, RCC1, SNX22, FADS1, DRD2, OR52N2, ATP6V0D2, C4BPA, PSMA5, SLC44A4, OR52B2, S100P, IRF2BPL, TFAP2D, SUPT3H, YTHDF2, TUB, COX6B1, KAT2B, VAMP2, UVRAG, CARD8, ASPM, PACSIN1, CMTM6, MEGF10, CENPA, BLOC1S5, CACNA1A, MAP1B, GATA1, NLGN3, RPS19, P2RX7, SGCE, PKP2, AQP3, NAGPA, OR8A1, BFSP1, PADI3, JMY, APAF1, PTPN12, SAR1B, TRIAP1, SLC38A10, ALS2, TMEM107, CEACAM1, MYOC, SMARCD3, GNG3, LGALS9, SLC17A7, PLA2G4B, WARS1, COPS2, OR10H5, HNRNPC, LRTOMT, PSMC1, PTN, PLAUR, ASS1, ANTXR1, MTR, PSMB4, PRKAR2A, GNA12, DHFR, RACK1, ACAN, RPGRIP1L, CACUL1, SUCLG2, MAPK3, AP2A2, TNFRSF10A, INTS1, MEFV, GATA4, SLC24A4, ITCH, FBXO6, SGPP1, CSNK1G1, COX7A1, HSPD1, ULK2, P2RY6, SOX12, SLC7A14, MAP2K2, NEK6, MTRR, ACLY, BIRC5, CDK4, ZFPM1, ECPAS, CCR7, UBA52, CRYL1, TESMIN, RPS6, CLCF1, OR2AG2, CRADD, RAD51B, CD36, DNAI2, CHAC1, RC3H2, RAB11A, TNNC1, SMPDL3A, ACACB, TNR, NR4A2, MYO16, NFASC, RASGRP1, RXRG, OTUD7B, HDAC3, SYTL3, ATP11C, ASNS, UBE2B, CBARP, USP33, ANXA2, NDUFA10, ZCCHC12, H4C15, XRCC1, TRIM72, CAV2, S100A6, CDC20B, S100A13, PARP1, BCL6, RPL14, RFLNB, BPGM, ANAPC7, ARHGAP18, ATP5MGL, EXT1, ITGA2, ITGA5, NECTIN3, ADRA1B, NSRP1, SCAP, CAMK2B, POLR3D, MBD3, NDUFA2, MRPS31, SARAF, GSTM2, RFX5
Column: pone.0200003.s006.txt--Unnamed_460

Paper: PMC6049916 (part 101 of 145)
